Source: Rummagene, which extracts columns of genes from supplementary tables. Genes are given as human symbols even where the study used another organism, and not in the table's order.

Genes (6): C2, C3, C4A, C5AR1, C6, C7
Column: pone.0311715.s001.docx-4-Atom; pone.0311715.s001.docx-6-A

Genes (7): C2, C3, C4A, C5AR1, C6, C7, C9
Column: pone.0311715.s001.docx-4-Atom_1; pone.0311715.s001.docx-5-Atom_1; pone.0311715.s001.docx-6-B; pone.0311715.s001.docx-6-C

Genes (6): C2, C4A, C5AR1, C6, C7, C9
Column: pone.0311715.s001.docx-5-Atom

Genes (5): C3, C4A, C5AR1, C6, C7
Column: pone.0311715.s001.docx-5-Atom_2

Paper: PMC12161524
